Paper: PMC13665418
Gene lists read by software from the paper's tables and supplementary files (Rummagene). Names were converted to human gene symbols, whatever the organism studied; row order is not kept.

Column: v1.xml-Table_1-Antigen
Genes (19): CD2, CD19, CD58, PTPRC, CD99, CD33, CD24, CSPG4, ANPEP, MME, CD34, CD14, FCGR1A, CD22, CD7, FUT4, KIT, CD38, MPO
